Paper: PMC7115085
Gene lists read by software from the paper's tables and supplementary files (Rummagene). Names were converted to human gene symbols, whatever the organism studied; row order is not kept.

Column: 12967_2020_Article_2321.nxml--Genes
Caption: We conducted a univariate Cox regression analysis and identified 6 AAGs (GAPDH, ERO**1**)  Univariate and multivariate cox regression analyses of OS in lung adenocarcinoma patientsHR (95% CI)ITGB4NLRC4ATG9BCDKN2AERO1AGAPDH
Genes (6): ERO1A, NLRC4, CDKN2A, GAPDH, ATG9B, ITGB4
